Paper: PMC7891866
Gene lists read by software from the paper's tables and supplementary files (Rummagene). Names were converted to human gene symbols, whatever the organism studied; row order is not kept.

Column: v1.xml-Table_2-Unnamed_1
Genes (23): CD27, CD40LG, CD70, EDA2R, FAS, FASLG, LTBR, RELT, TNFRSF10A, TNFRSF10B, TNFRSF10C, TNFRSF11A, TNFRSF11B, TNFRSF12A, TNFRSF13B, TNFRSF14, TNFRSF19, TNFRSF1A, TNFRSF1B, TNFRSF21, TNFRSF4, TNFSF10, TNFSF13B
